Paper: PMC3728151
Gene lists read by software from the paper's tables and supplementary files (Rummagene). Names were converted to human gene symbols, whatever the organism studied; row order is not kept.

Column: 1750-1172-8-104.nxml--Gene
Caption: 1. We identified novel compound heterozygous mutations, c.1988C > T (p.Thr663Met, paternal origin) and c.**2**  Polymorphic nonsynonymous or splicing site variants in CMT-associated genes from the exome dataKIF1BFIG 4GARSARHGEF10NEFLIKBKAPLRSAM1SETXIGHMBP2MTMR2WNK1SEPT9PRXATP7A
Genes (12): KIF1B ATP7A ELP1 NEFL SEPTIN9 PRX ARHGEF10 IGHMBP2 LRSAM1 MTMR2 WNK1 SETX
